Source: Rummagene, which extracts columns of genes from supplementary tables. Genes are given as human symbols even where the study used another organism, and not in the table's order.

Genes (7): BGLAP, BMP2, GAPDH, GUSB, RUNX2, SOX9, SPARC
Column: fphys-06-00266.nxml--Gene
Caption: in order to avoid any appreciable homology to pseudo-genes or other unexpected targets (Table **1**)  Analysed genes descriptionRUNX2BMP2SPARCBGLAPSOX9Type II CollagenGAPDH *GUSB*

Paper: PMC4585109
